Source: Rummagene, which extracts columns of genes from supplementary tables. Genes are given as human symbols even where the study used another organism, and not in the table's order.

Genes (1135): AOC3, IRF7, P2RY11, PCDHGA11, KRTAP10-10, MAGI1, KLHL12, WNT7A, SIT1, MED17, GREB1, ING3, PHF2, ENTPD1, CFHR5, NR2F2, POLE4, MROH2B, VRTN, WWP2, EPHB4, AGT, POLD3, COA7, ARHGEF10, ADD2, MUC20, IPCEF1, OR10G2, LPAR6, CDK5RAP3, GPT2, FKBP11, CSH2, TNPO3, SERPINB10, GRIN2C, OR2AG2, KLHDC8A, EXD2, MED31, TUBAL3, PPP1R2B, CYB5D2, LY6E, MC5R, PATE1, BMP7, FCHSD2, KIR2DL3, SPG7, HILPDA, MOGAT3, NWD1, KIR3DL3, MDP1, NRM, TMEM167A, MED14, BNC2, PTPRD, VMP1, PRAMEF9, PCDHGA10, ESRRG, FTCDNL1, PDCD4, TENT4B, MSH2, LTO1, ASCC2, MT1F, GPR132, GLIPR1L2, VPS50, PACC1, NF2, SPINK13, SURF4, UPB1, DNAJC7, ZNF264, EXO1, TMEM187, IL4I1, ZFAT, MATCAP2, FRMPD2, HDAC6, CYP26B1, OR6V1, CRY2, LCN15, TMEM91, IFNA7, TXN2, BDH1, CRYGA, KIAA1958, C5orf22, SRSF8, PDE4B, SYT14, ANKLE1, SAE1, HOXB7, ZNF230, SAMD9L, AKAP12, FUOM, SYCN, CACNB2, HMSD, SPATA31A6, CTHRC1, RNASE12, NID2, CLRN3, KCTD5, OR6P1, C5orf58, R3HDM2, RIMS1, RHBDD3, BTNL9, MORN1, SPINK5, RNF144B, RPUSD4, IL36B, PLEC, UBE2D3, IGFALS, CLTB, BHLHE41, TMEM267, TNFRSF4, DHRS4L2, PIK3R4, COL2A1, MXRA7, SLAMF7, CD247, OR51D1, TMX2, IPO8, COQ3, CST1, GOLGA8T, CBX1, COP1, DDI2, VSX1, MT-ATP8, PGCKA1, TLL1, GIN1, MEIS2, OR7A10, SYCP1, FOXE1, PXYLP1, TAS2R46, RAD17, UBE2N, CUL4A, ABCG4, HESX1, POLR3GL, ASIP, ZNF778, EIF3B, SH3PXD2B, BEST1, KLK4, OR10H1, RPS29, SOST, ABCG2, IMPDH1, OBP2A, FBXW9, SLC25A41, TRAP1, NLRX1, CRYGC, EPHA6, C10orf53, VPS51, ANKS1A, ZNF790, EIF2B1, NENF, UNC93B1, CDKL5, CLPTM1L, C14orf39, FAM181A, NLRC5, UBL4B, ZMYND11, NSDHL, GTF2H2C, FAM227A, TSLIG3C, GPR45, ZNF761, SRSF2, S100A7A, RESP18, ZNF331, ZNF582, NANOS2, RHOBTB1, NALCN, KIF1C, ASL, ELF2, EPHB1, PDK3, BBLN, LRRC10, COMT, MCOLN3, SPATA46, GBP6, GAB4, METTL5, PLA2G4B, EHMT1, TROAP, RPL14, OR52E4, FOXO3, UPF3A, ARHGEF26, NOL7, TMEM236, TSSK4, IFNA14, PRDM11, ATR, SFRP5, TBC1D3G, CHAMP1, DDX20, DHFR, PPP1R18, C6, TMEM39A, ZC3HAV1, SEPTIN4, STON1-GTF2A1L, MYO7A, MTG1, LIFR, CFAP43, OR5K2, PUM1, GRAMD2B, KRTAP8-1, ZNF676, ALG9, RCCD1, ZC3H4, SEC14L6, CCL8, GGA1, RIMS2, XBP1, SEC31A, PCDHGA4, NLRP12, ARSH, GRAP2, CEP55, OR10H5, PRUNE1, ATG3, ZNF28, RBBP4, MCMBP, RAG1, DLST, NDC1, DMBX1, DUSP8, CCDC122, OR51A2, PPP1R9A, UVSSA, ADRA2C, DRAXIN, ARHGAP1, FAM90A1, AFDN, SHISA9, HNMT, ZBTB49, FLNC, LCE1E, TMEM44, SLC37A1, YARS1, NPC2, SLC10A1, IRF6, C16orf54, ANKRD13B, IGFBP2, METTL1, C1orf159, TIMM13, SLC27A3, MRPL48, CHMP4A, CDH23, GLRX2, PSIP1, DPYSL5, RAI14, GCGR, AGRN, SLC2A9, SERTAD3, RORA, C11orf68, SIRT3, RBM3, GABARAP, NDUFV3, BABAM1, DCAF4L2, PIAS3, SPRR1B, CLDN12, UBA5, RASGRF2, BMAL2, LAMB3, CENPS-CORT, LAMP5, PAPPA, ADIRF, PTBP1, GBX2, SLC13A5, CCDC90B, OR7G3, LRP1, SPINT1, ESF1, PCDHB14, BRI3BP, ZNF385C, ANAPC13, PRICKLE2, ZNF853, TGIF2LY, AJAP1, CHRM2, NLGN4Y, ALKBH6, PCDHB12, INCA1, PUS7, C3orf52, ADAMTS20, GADD45B, ELMO2, OR4F3, DLC1, C11orf86, SLC7A13, GOLM2, ZCWPW1, ATP5IF1, PSME3IP1, SEC16A, AMER1, LGALS3, OR10H3, ZNF236, FZD10, CAPNS2, SYNGR1, NKAPL, ZNF169, NT5C, MBD2, TEX30, POLR1F, GART, AP5B1, DEFA5, TRIM74, ENO4, OSBPL1A, OR5M10, SKOR1, H2BC21, KHDC3L, KIF18B, NWD2, CS, CNST, CLCN4, TNIP1, ANGPTL3, OR4M2, PAQR8, GPRASP1, OR5V1, PPIF, TAFA2, HARS2, JRKL, NYAP2, RAB37, B4GALNT3, ATP2A3, SAT2, PPP1R3A, SPDYE2B, CD200R1, ZNF436, UBXN6, RMI2, OR4C11, SETD4, UBAC2, AMH, ZNF654, ZDHHC12, PIM1, COL9A2, OR4M1, HTT, NIBAN3, RPL3, HLF, PRR15, SLC4A4, DNAJA3, EIF6, GADD45G, PRKG1, CPED1, AGPAT2, SLC22A3, CBX2, PMS2, SIGLEC6, SLC25A36, CSTF1, TMEM178A, GOSR1, FOXP1, GABRA2, PPP1R3B, SIGLEC10, CCDC28A, ARHGAP9, RPL10A, GSDMB, ARID5B, SOX3, LRRC71, TRIM7, CSN1S1, CIMIP4, ZNF552, POLR1D, LYZL6, SCTR, QTRT1, UBC, TRNT1, MUC2, NALF1, FBXW12, RPL7A, DLGAP2, OR1A2, LCE1D, ERP44, DNASE1, FAM222A, ANHX, CNOT6L, PRSS37, TRUB1, RXRA, THOC5, SMIM7, HOXA4, CREBRF, HTATIP2, PCDHB10, PDE4DIP, GLIS3, KIF25, KPLCE, HOXC5, MYCBP, TMEM114, IPO11, DLX5, ITGB1BP1, AMMECR1, ARMCX4, NLRP6, VDR, FOXRED1, LRRC69, SULT1A2, FAM227B, SLC14A1, CBLN1, HSPB9, PRKCZ, PVALEF, PAXX, CHST8, BPHL, BANP, DDX31, SERPINB8, NBPF15, SMIM3, BRDT, MYOT, AADAT, SKIDA1, AKAP17A, ANKRD18B, MTM1, SLFNL1, NUBPL, MADD, DNHD1, PRKAR2B, ABAT, TOP3A, PRR20E, NUDT12, NGFR, GJB2, GHRH, SPAG4, NUCLEOLIN, SSNA1, RNASE7, GH2, VPREB3, PGR, HSD17B4, PLEKHA1, CES4A, PGLYRP1, OR8H3, IL19, CBS, STXBP2, TP53BP1, FLT4, KCNJ15, SPRYD4, ADO, SEC23B, HMG20B, HGH1, UTP4, GSTT2, TSPAN13, NCALD, PTCH2, PROK1, ETS2, FOS, COLEC12, CCDC71L, CSNK1E, KCNH6, KLHL29, WWOX, AURKA, FJX1, ATAD2, SCT, CDH6, KLF10, DDB2, SPMAP1, S100P, C1QL2, RMDN2, ETS1, ID3, DENND3, PTGIR, SPATA31D4, LGALS14, HEXIM1, ACBD4, EXD1, SFTPA2, KLHL3, SSMEM1, FSCN2, RNF19B, UBE2C, ZNF600, RPS6KA1, LIAT1, NRBP2, KIF4B, MRPL14, CAPRIN2, NIT1, CACNA2D1, OR2V2, RAB42, UBQLN3, VPS18, RPUSD1, BNC1, NUDT3, EXOSC8, DCLK1, HAO1, SLC1A3, OR4F17, SIRT7, ANO2, LGALSL, FRRS1, ARHGAP42, LRRC38, RBP5, GABRA1, MT1B, HSPB7, SPMIP8, PTPN20, NRG1, PLSCR4, ARF6, PSMA5, IFNA17, KCNT1, MBD3L3, RPL9, PRMT2, BANK1, ARMC12, HDGFL1, ELP2, TIGD1, MAB21L1, MUSK, HIGD2A, CLDN15, PTPRE, LRMDA, PDX1, BCL2A1, SLC75A1, NPEPPS, OR10G8, LTBP4, CXCL5, UBALD1, SNRPD3, NKX3-1, NPPC, ASNS, ACY3, SERPINB2, UGT1A8, BCLAF1, RGS9BP, AAMP, VGLL3, FOXD4L1, CTRC, LRRC20, LRRC23, OR4N2, HINFP, F11, NCOA5, TMEM242, RPL24, GRAP, NAV3, CENPV, TSLP, PLEKHG4, OR5P3, CDON, HEMK2, CLPSL2, ZNF526, AHSP, PPIAL4A, MRPL19, CLEC4E, HNRNPR, PKN2, SEMA5B, KAT2A, CACNA2D4, REEP2, CCDC69, CACNA1C, RHEX, ART1, KLRF1, SLC25A25, S100A3, OASL, ZC3H12C, L3MBTL1, CYP4F11, COL18A1, ST6GALNAC2, LMNTD1, CCDC92, WDR1, HYAL1, DOK6, CD300LB, GOLGA6B, NPM3, ZNF426, POU2F2, MRC1, OR3A2, LARGE1, STOM, CHAT, UBXN8, THRA, TTC9B, KHDC1L, KCNH2, CCDC127, PGAP2, CABS1, RAI2, RMDN1, ARTN, C9orf72, SYT12, SPOP, TP53, CTNND1, KLHDC3, SLCO6A1, PALB2, TEX264, PRSS50, AADACL3, GPHA2, STIM1, PTPN22, DTD1, JMJD6, MKKS, NDUFAF1, LSMEM1, GAGE8, TRPC3, DRC9, SPAG8, CRIPTO, FOXA1, TRIM37, PTGR1, SF1, KIF24, IPO13, SIPA1, H2AC13, GZMK, PSMB2, SAP25, CARD8, TSSK2, PWWP2B, SLC8A2, CAPS2, FANCM, CDK5RAP2, BUB1, FLCN, SOX4, SLC26A2, HLA-C, SHOC2, LETM2, UBIAD1, NRG2, SAPCD1, KIFC3, RRAGA, RPP38, NET1, WDCP, PCDH9, IL36G, CISD2, NXF2B, SLITRK4, SOD1, CCNQ, ANXA2R, DMD, SYT9, SPSB2, FREM1, NCOR1, TLE2, KDM5A, ZNF593, CTNNB1, SLF2, TGFBR1, ASB8, DCAF4, C11orf91, BRCA1, SPMIP6, THSD4, SMAGP, PRKCH, PIH1D2, MSTO1, SP110, CUTC, PRX, PSD2, TAS1R3, TIMMDC1, DDX3X, TRIM45, PCDHA10, CALCOCO1, GSAP, ADCY5, PPP2CB, PTS, RTF1, VPS26A, SELP, TRPM6, ZNF621, MUC4, COMMD3, RNFT1, ECSCR, USP25, FBXO39, SOSTDC1, ATP6V0C, CRKL, MRPL32, GALNT16, SLAMF9, NUDT8, IFNA10, MOGS, SLITRK1, ZNF333, CLTC, PDCD5, CPA6, PCBP3, OR6C1, TTC34, LRRK2, BCO2, PSKH2, TSNAX, KLHL17, P2RY6, HS3ST6, PNKD, GALNT8, PTGER2, CLCA2, KCNH4, GTF2H2, ERGIC1, PPP1R3D, PREPL, RAB26, KRT7, DEPDC5, KTI12, RPRD1A, IFITM1, KIAA1191, NFIA, SPG21, ANO3, ATF4, ARL10, STMN1, WASHC1, TRIM54, OR51A4, EMC3, APCDD1L, SSTR4, COASY, AVPR1B, NUAK2, PKD1, KDELR3, MMP24, MYLK, FBXW5, TAS2R16, SOHLH1, ASPDH, MCUB, TTC39C, ADRB2, LVRN, TMEM233, ATRX, FANCA, ZNF423, SALL3, MT1H, ZMYND15, FOXA2, CFAP57, PDE6B, DCAF12, CAST, RGS12, TOP2A, ASAP1, CRNN, DSCAM, IL18, JAKMIP1, OXER1, TRIOBP, SERPINI1, STYX, CPNE1, CPM, MKI67, DIP2B, SELENBP1, KCNC1, ESM1, GET1, ARHGAP6, MRPL13, SLC17A4, XKR6, ACP5, PRY2, UPK2, C4BPB, PRIMPOL, BEND2, ERLEC1, SAMSN1, SNTG2, ITPRIP, SGK3, PKNOX1, OXLD1, FAM135A, PLA2R1, ZNF596, CMTM2, FBXO42, ARK2N, CASTOR2, CALCA, BBIP1, ST6GALNAC6, CRYGB, SLC12A9, PCDHA8, TPSAB1, ACP7, STK39, PCP2, ISX, TAC4, FOSB, CETN2, PLEKHA8, KDELR2, IQGAP1, AGPAT3, SND1, NAA60, OTOP3, ZNF200, BDNF, LIX1, ZNF692, NCR1, MUC7, SUPT5H, GABBR1, ARMCX6, SAMD1, SPMIP4, TMEM215, SNRPG, SLC25A48, TPH2, ORMDL2, CNTNAP2, PRTG, OR11H12, SPRY2, RTBDN, GPR75, HTR3D, OR1D5, OR8A1, PF4, EXOSC7, SCARF2, MTAP, RPS25, DACT1, CHKB, CPSF6, SSX4B, STRADB, KIAA0232, RNF170, PCDHGB7, LCN10, SPAG11B, EYS, KAZALD1, DLL4, DPPA2, LXN, PSMC6, ADAM17, RASA1, DES, UGT2B17, UBTFL1, TMEM225, REPIN1, AKR1C3, PNCK, FNDC3B, FIGNL1, MORN2, PI4KB, SSX2IP, SLC33A2, SNX11, HBP1, SPATA31C2, SH2D3C, SF3A2, ITPR2, SLC39A8, C11orf42, VMA12, RGS3, PDE6G, KLK3, SECISBP2, RALGAPA1, H4C15, ALG13, TBXA2R, S1PR2, DYNLRB1, TSPAN16, CYP4F3, FZD1, RPL39L, NADSYN1, PIWIL1, VHL, AKAP8, OR51V1, CCNL2, IL1B, ETV2, DDX54, DDX1, AURKC, NOTO, PARD3B, OR4F6, PPP3R2, ZNF614, NAA20, TMEM198, NAP1L1, MYO3A, CERK, SHISA6, RNASEH2C, SLC48A1, PELI1, MYL7, LMO2, GNRH2, FGFRL1, SH3TC1, ABCB5, NDUFA10, RDH13, KRTAP1-1, ZNF677, NSD3, OR11A1, UVRAG, GSTO2, MGAT4B, F13B, CRH, TNFRSF14, PFAS
Column: ACEL-19-e13153-s003.xlsx-Table_S4-Unnamed_1; ACEL-19-e13153-s002.xlsx-Table_S4-Unnamed_1
Caption: genes (DEGs; 1913 up‐regulated and 1,454 down‐regulated genes) as described in Section 4 (Table **S7**)  Table S7  Click here for additional data file

Genes (50): MXRA7, NYAP2, TTC9B, AJAP1, KCNT1, RIMS1, TRIM37, GABRA1, CNTNAP2, GPRASP1, TLE2, KCNH2, DLX5, RAB26, DOK6, SLITRK4, PKD1, ATP6V0C, PRICKLE2, SEMA5B, KLHL29, KLHDC3, CAPRIN2, RIMS2, BABAM1, REEP2, ARMCX4, QTRT1, COQ3, JAKMIP1, KCNC1, ADD2, TSPAN13, DSCAM, BMAL2, LAMB3, SHISA9, CACNA1C, TAFA2, DCLK1, SYT12, CLTB, BBLN, RGS12, ASNS, NCOA5, CBLN1, MMP24, GSDMB, XKR6
Column: ACEL-19-e13153-s003.xlsx-Table_S4-Unnamed_2; ACEL-19-e13153-s002.xlsx-Table_S4-Unnamed_2
Caption: genes (DEGs; 1913 up‐regulated and 1,454 down‐regulated genes) as described in Section 4 (Table **S7**)  Table S7  Click here for additional data file

Genes (13): GRIN2C, AGT, SALL3, NWD1, SLC13A5, SLC14A1, LIFR, ZNF423, SLC25A48, ARHGEF26, LIX1, GLIS3, PSD2
Column: ACEL-19-e13153-s003.xlsx-Table_S4-Unnamed_3; ACEL-19-e13153-s002.xlsx-Table_S4-Unnamed_3
Caption: genes (DEGs; 1913 up‐regulated and 1,454 down‐regulated genes) as described in Section 4 (Table **S7**)  Table S7  Click here for additional data file

Genes (5): SAMSN1, IL18, IL1B, SIGLEC10, BCL2A1
Column: ACEL-19-e13153-s003.xlsx-Table_S4-Unnamed_5; ACEL-19-e13153-s002.xlsx-Table_S4-Unnamed_5
Caption: genes (DEGs; 1913 up‐regulated and 1,454 down‐regulated genes) as described in Section 4 (Table **S7**)  Table S7  Click here for additional data file

Genes (6): ETS1, SLC39A8, KLF10, THSD4, ZC3HAV1, ABCG2
Column: ACEL-19-e13153-s003.xlsx-Table_S4-Unnamed_6; ACEL-19-e13153-s002.xlsx-Table_S4-Unnamed_6
Caption: genes (DEGs; 1913 up‐regulated and 1,454 down‐regulated genes) as described in Section 4 (Table **S7**)  Table S7  Click here for additional data file

Genes (337): SYT17, CHGB, VSTM2L, RGS4, CNTN5, NAPB, PRKCE, ABLIM2, PKIA, FBXO41, NXPH2, WASF1, GRIA3, SPRYD3, CPNE5, CDK5R1, ARPP21, ACTL6B, SSTR1, SH3GL2, HPCAL4, GAD1, CDH9, LDB2, SNCB, PRC1, EHD3, SYT13, ICA1, PTPRN, NEFL, MLLT11, TACR1, GNAL, KCNIP2, PGM2L1, GRM8, EBP, TCEAL6, CELF5, FGF13, CDK5, CDH8, ALDH5A1, DCLK1, SEZ6, CAMK1G, EPB41L4B, EEF1A2, MC4R, NMNAT2, CAMKV, KCNH3, TUBA8, SLC1A1, SLC35F4, C2orf80, CCDC184, SNAP25, MAGEE1, DACH2, NRXN3, DLGAP1, CACNG3, CACNA1B, NT5DC3, VAT1L, LINGO2, SYN1, GDAP1L1, CELF3, TRIM36, B9D1, PLPPR5, HS6ST3, RAB3C, GRIK2, LHFPL4, APBA1, CNTN6, CPNE7, AKAP5, SELENOH, EPHA3, ARHGAP44, GLS2, STAT4, LRRC2, ADARB1, NAP1L3, IGFBP3, NPAS4, AP3B2, GABRB3, SUSD4, INA, KAZN, CACNG8, MYRIP, ARPC5L, CHRM1, GABBR2, SIDT1, STX1A, RNF175, DPP6, SYT12, RAB3A, GLRA2, ANKRD55, NME1, CACNA1E, SPHKAP, NEUROD6, CAP2, PHYHIP, PACSIN1, ST8SIA3, CAMK2A, DRP2, PLPPR4, CRHBP, NUDT10, JPH4, CHCHD6, KCNAB2, DIRAS3, MORN4, TUBB3, NECAB2, PNMA8B, TCEAL2, SGSM1, CBLN4, NUDT11, DNM1, HMGCLL1, BEX5, SRSF12, SLC6A15, AGAP2, VWA5B2, TMEM151B, BASP1, TAC3, SNAPC5, SYN2, SVOP, SPTBN2, ZCCHC12, ZFR2, CDKN2D, CPLX2, SULT4A1, IQGAP2, GALNT17, CHD5, JADE2, SCG2, RFK, CCSER1, STAR, SLC6A17, NNAT, RNF128, UNC13A, MEIS3, POMK, DCTN3, ME3, DUSP26, KCNIP1, TOP6BL, SV2B, JPT1, GRIN2A, FAM241B, SYNGR3, SYT1, FMNL1, ANKRD30B, LNX1, OCA2, COG1, VWC2, NOS1AP, IGFBP5, JAKMIP1, DGKB, ROBO2, STMN2, NRSN1, GAP43, GDA, TIAM2, GPRASP1, OLFM1, WIPF3, GABRA5, TSTD1, PDE2A, SLIT1, PKIB, ATP6V0C, RAB27B, SCN2B, TBC1D9, PNMA3, CYP4X1, GPR12, HSPB3, PPFIA4, KMO, SERTM1, ENC1, MAP2, GALNT14, HPRT1, RIMBP2, SPINT2, ARMCX5-GPRASP2, KCNC2, RIMS1, CCK, TRANK1, LHX6, DLG3, RAB9B, VSNL1, SYNPR, RGS7, DOK6, SLC32A1, DLX5, ZNG1F, ATCAY, PIN1, MAL2, NRSN2, CAMK2N2, ATP13A2, TTC7B, UBE2T, TP53I11, MYO16, PAK1, FXYD6, EID2B, SHC3, FGF12, RBP4, ERC2, UNC13C, CALB2, CADPS, SEZ6L2, MAPK9, KIAA0513, MICAL2, FNDC9, NAP1L2, FHOD3, MYH7, NPM2, BEX1, PCYOX1L, BAIAP3, FABP3, MAGEF1, SCN3B, TCEAL5, CLSTN3, TRPC4, PTPRN2, LNP1, TMEM130, L2HGDH, GSDMB, LMO7, RAPGEF4, AGBL4, KCNQ3, FSTL5, GAD2, PNOC, PCDH8, SHISAL1, FBXL16, GRIK1, ARHGEF3, TAGLN3, FBLL1, PITPNM3, KCNIP4, SORCS1, GRIA1, PTPRR, NPTXR, POLR3K, BEX2, RND2, FBXL2, SH2D5, GNG2, SEZ6L, MACROD2, PCDH19, CRMP1, RPH3A, YJEFN3, CDC7, PRMT8, LIN7B, SLC17A7, SYCE1, HUNK, PTHLH, BCL11A, PTPN5, EIPR1, ERICH3, MRPS23, PCP4L1, RNF112, UCHL1, SYTL5, TBC1D7, FGF14, PCDH11X, PRKAA2, PLK2, ATP1A3, GNG3, NSG2, TSPAN13, DLX6, HAPLN1
Column: ACEL-19-e13153-s003.xlsx-Table_S7-Unnamed_2; ACEL-19-e13153-s002.xlsx-Table_S7-Unnamed_2
Caption: genes (DEGs; 1913 up‐regulated and 1,454 down‐regulated genes) as described in Section 4 (Table **S7**)  Table S7  Click here for additional data file

Genes (28): GPC5, SERPINE2, RNF43, MYBPC1, HSD17B6, DTNA, IL33, IDH2, LIFR, ACACB, SPARCL1, TLCD1, SLC25A48, SLC1A2, GAREM2, DIO2, PCSK5, PRSS35, RGS20, FAM181B, SCRG1, ETNPPL, SDC4, WIF1, TRPS1, GJB6, GNA14, NT5E
Column: ACEL-19-e13153-s003.xlsx-Table_S7-Unnamed_3; ACEL-19-e13153-s002.xlsx-Table_S7-Unnamed_3
Caption: genes (DEGs; 1913 up‐regulated and 1,454 down‐regulated genes) as described in Section 4 (Table **S7**)  Table S7  Click here for additional data file

Genes (86): LRATD2, SGK2, ST18, CERS2, MBP, KLK6, SH3TC2, CDH19, SLC44A1, WHRN, ELOVL1, INF2, PRR18, SLC12A2, RHOU, FRMD4B, PRRG1, PAQR4, FAM107B, GJB1, CDH1, KCNJ2, LPAR1, ENPP2, FAM124A, GAB1, ERBB3, VEZF1, SLC31A2, DBNDD2, PLPP2, GALNT6, CAPN3, TMTC4, ZDHHC9, UGT8, CRYAB, CARNS1, SHC4, LDB3, VWA1, FRYL, SERTAD3, LHPP, GPR37, C10orf90, KIF13B, CLDN11, APOD, IP6K3, CLMN, CTNNA3, OLIG2, DUSP10, CNP, C21orf91, PLCL1, ATG4C, REEP3, CLDND1, HHIP, RNF130, RTKN, PRIMA1, TJAP1, ICOSLG, FOLH1, CNDP1, JAM3, MOBP, CREB5, ADIPOR2, TF, CLCA4, PXK, USP54, SLC5A11, OTUD7B, SOX8, TMEM165, BOK, GLTP, SEMA6A, PIP4K2A, NINJ2, SLAIN1
Column: ACEL-19-e13153-s003.xlsx-Table_S7-Unnamed_4; ACEL-19-e13153-s002.xlsx-Table_S7-Unnamed_4
Caption: genes (DEGs; 1913 up‐regulated and 1,454 down‐regulated genes) as described in Section 4 (Table **S7**)  Table S7  Click here for additional data file

Genes (14): TRIB1, FCGR3A, FCGR1A, CXCL8, ITGAX, GPR183, RGS1, IL1B, EGR2, P2RY12, SOCS6, CX3CR1, TAL1, IRAK2
Column: ACEL-19-e13153-s003.xlsx-Table_S7-Unnamed_5; ACEL-19-e13153-s002.xlsx-Table_S7-Unnamed_5
Caption: genes (DEGs; 1913 up‐regulated and 1,454 down‐regulated genes) as described in Section 4 (Table **S7**)  Table S7  Click here for additional data file

Genes (9): TINAGL1, VCAM1, NR4A1, HIGD1B, CALD1, GJC1, NFKBIA, IL6, TBX18
Column: ACEL-19-e13153-s003.xlsx-Table_S7-Unnamed_6; ACEL-19-e13153-s002.xlsx-Table_S7-Unnamed_6
Caption: genes (DEGs; 1913 up‐regulated and 1,454 down‐regulated genes) as described in Section 4 (Table **S7**)  Table S7  Click here for additional data file

Genes (7): C2, C3, PSEN2, C6, APP, C4A, C5
Column: ACEL-19-e13153-s001.docx-1-Case; ACEL-19-e13153-s001.docx-2-Case; ACEL-19-e13153-s001.docx-4-Case
Caption: six normal subjects. The clinical information of the postmortem brains was summarized in Table **S1**  Supplementary Material  Click here for additional data file

Genes (10): H2BC21, BDNF, KIF1C, GABRA2, GABBR1, NCALD, SEPTIN4, ID3, GPRASP1, SYT12
Column: ACEL-19-e13153-s001.docx-6-Gene
Caption: six normal subjects. The clinical information of the postmortem brains was summarized in Table **S1**  Supplementary Material  Click here for additional data file

Paper: PMC7294781
